Paper: PMC12273630
Gene lists read by software from the paper's tables and supplementary files (Rummagene). Names were converted to human gene symbols, whatever the organism studied; row order is not kept.

Column: develop-152-204295-TableS1.xlsx-T1_All_Genes_Per_gene-Unnamed_0
Genes (361): LBR, TMEM132B, HCCS, NF1, ADNP, SETD2, DYRK1A, MED13L, PKD1L1, SATB1, RPS17, NRXN1, FGF8, TCF4, NODAL, PRR12, CCDC39, CELF4, SETD5, CDKN1C, RPS10, TCF7L2, ARID2, LRRC4C, SHANK3, KAT6B, DNAI2, ZW10, RPS24, TRIM32, DSCAM, CHD7, GIGYF1, NDST1, TSC1, ZBTB14, PDE2A, ODAD1, MED12, B3GALT6, MAP2K1, SNX17, CFC1, DNMT3A, DNAAF4, PHF21A, ITSN2, LTBP1, KIAA0232, NCOA1, ZNF136, AP1B1, SMARCB1, ADAMTS6, NPHP4, NSDHL, SOS1, SCN2A, KCNQ3, ANKS6, HRAS, MKS1, CRELD1, RBM10, DIP2A, BBS4, POGZ, CEP57, PTK7, TAB2, WAC, PTEN, AP2B1, PPP1R9B, GRIN2B, SRPRA, HECTD4, FGFR1, TBX20, CHD8, TGFBR2, VEZF1, DYNC2H1, CXCR4, TBR1, RAI1, GABRB2, ODAD3, PPP5C, KDM5B, IRF2BPL, FIG4, GABRB3, ARL6, SF3B4, RPS26, NME8, SKI, CACNA1C, PRICKLE1, RAB23, TRAF7, AP2S1, RSPH9, BBS9, GATA4, SMARCC2, STRA6, FOXC1, CACNA2D3, ANK2, RPL11, DHCR7, BBS1, OFD1, CEP290, MGP, SMARCA4, FBN1, DNAAF19, ADAMTS10, TRIM23, RPS7, BBS10, TLK2, DYNC1H1, NKX2-5, ACVR2B, BRAF, PEX1, STAMBP, ZEB2, FOXJ1, WDR35, KIF7, DCTN5, MID1, SMAD3, ECE1, IRX5, DDX11, DRC1, GRIA2, KMT5B, TCF20, TFAP2B, PKD2, TAOK1, MMP21, MBD5, BBS5, DNAL1, FTO, TM9SF4, PAX5, DNM2, PQBP1, CBL, TLL1, RAF1, TMEM67, PLOD1, IFT74, CORO1A, EIF3G, SCN1A, NOTCH1, ATIC, RPS19, SUFU, UBR1, PHGDH, ARHGAP31, LRP1, KAT6A, DGCR2, MYT1L, MAP2K2, BBS7, KMT2A, SETD1A, PPP2R5D, NOTCH2, TBL1XR1, KMT2C, ARL13B, CACNA1E, GLI3, GPC6, ASH1L, SMAD4, ROR2, LTBP4, GATA6, BICC1, BBS2, PRDM1, SALL1, RPGRIP1L, HOXA1, GDF1, LDB1, ANKRD11, DNAI1, FOXC2, RSPH4A, DPYSL2, TSC2, RORB, STXBP1, NUP155, TGFBR1, SP4, DNAAF3, KRAS, NACC1, COL3A1, NIPBL, TEK, NR2F2, RPL5, COL2A1, TBX1, COL5A1, ASXL1, COL5A2, CHD4, FBN3, CHD2, CC2D2A, DYNC2I1, NR3C2, ELAVL3, TAB1, SMAD6, ZMYM2, MKX, DEAF1, COL1A2, CHST3, FREM2, ZIC3, ASXL3, GFAP, LEFTY2, NEK1, EOGT, WDR19, CCDC40, ANKRD12, DAW1, ARID1B, PUM1, SETBP1, FLNA, FKTN, CITED2, TBC1D32, EVC, WASHC5, SDK2, MAP1A, SPAST, CTNNB1, SH3PXD2B, BBS12, CREBBP, TTC21B, RIT1, LOX, SLC6A1, ZMYND8, ZFPM2, ACAN, HECTD1, GRIN2A, CDK13, SHH, GNAI1, TRIP12, NPHP3, JAG1, MYH6, COX7B, ROBO1, BCL11A, DOCK6, TWIST1, RFX3, NRAS, TCOF1, PEX13, SMC3, INVS, SHANK2, PLXND1, MYH10, CD96, TBX5, DNAH5, MAPT, SOX9, GJA1, TTC8, KANSL1, PITX2, KDM6B, SMARCE1, TBX3, KMT2D, SIN3A, SHOC2, PHF2, BCOR, ODAD2, FUZ, IFT140, WASHC3, MKKS, EHMT1, GPC3, HERC1, FBN2, DNAH11, IFT80, LRP2, SYNGAP1, SDK1, ARID1A, EFTUD2, ELN, RPL35A, ANKRD34A, DNAAF2, PCSK5, PSKH1, ABCC9, IFT122, KDM5A, NAT8, RAD21, SOX2, COL1A1, ACTB, KMT2E, NAA15, CLDND1, MAGI2, ABCD3, ESCO2, RBM8A, HDLBP, SEMA3E, PHF12, KCNMA1, DNAAF1, EVC2, CEP41, NSD1, NEK8, CNTRL

Column: develop-152-204295-TableS2.xlsx-T2_-_Filtered_Genes_Per_repli-Unnamed_1
Genes (54): DNMT3A, RPGRIP1L, MKS1, TMEM67, KIAA0232, ANKRD34A, ZW10, NUP155, DNAAF2, KMT2A, NEK1, NEK8, TAOK1, MYT1L, DYNC2I1, AP2B1, LDB1, DYNC1H1, SMC3, DCTN5, SMARCE1, RAD21, ARL13B, TBC1D32, CEP41, ADNP, EHMT1, AP2S1, WASHC5, CTNNB1, DYNC2H1, WDR35, TRIP12, SRPRA, HECTD1, PQBP1, POGZ, NSDHL, IFT74, KIF7, WDR19, SMAD4, SUFU, CEP290, OFD1, B3GALT6, KMT2E, CHD4, COX7B, RFX3, FUZ, NSD1, NAA15, HCCS
